Paper: PMC12137547
Gene lists read by software from the paper's tables and supplementary files (Rummagene). Names were converted to human gene symbols, whatever the organism studied; row order is not kept.

Column: 41698_2025_945_MOESM1_ESM.pdf-0-Gene
Genes (40): MCEE PRKAA1 ECHS1 GK LIPE CROT ACSL1 HMGCS2 ACOX2 PRKACB PRKACA ACOX3 PRKAB1 LPL ACADVL ACAT1 GPD2 PRKAG2 ACAA1 MMUT CPT1A HADHA GK2 GPD1 ACADSB ACAA2 HMGCL ACADL ACAT2 PRKAA2 PRKAG3 PECR ACOX1 CPT2 ACADM EHHADH PRKAB2 ACADS HMGCS1 FABP4

Column: 41698_2025_945_MOESM1_ESM.pdf-1-ACAD11
Genes (40): GCDH CRAT ACSL3 ACSBG1 SLC27A1 OXCT2 ACAD9 SLC27A4 ACSM4 ACOT12 ACSM3 ACAD10 FABP2 ACOT6 ACSBG2 CPT1B SLC27A2 ALDH2 ACSL6 ACOT8 FABP5 CPT1C ECI2 ACSM5 DECR2 FABP7 DECR1 FABP1 ACOT9 ACSL5 BDH2 FABP6 SLC27A6 BDH1 ACOT1 FABP3 ACSL4 FASN SLC27A3 ACOT7

Column: 41698_2025_945_MOESM1_ESM.pdf-2-Gene_Symbol
Genes (10): ACSL4 GPX4 FTH1 KEAP1 PLA2G12A SLC7A11 TP53 GAPDH NCOA4 DECR1
